Paper: PMC8301134
Gene lists read by software from the paper's tables and supplementary files (Rummagene). Names were converted to human gene symbols, whatever the organism studied; row order is not kept.

Column: bioengineering-08-00093.nxml--Gene_of_Interest
Caption: expression of mRNA. The primers used for the real-time PCR are listed in the **Table 1**  List of the primers used for the real-time PCR18SHLA-AHLA-DRCD14CD29CD31CD44CD73CD90CD105CD166
Genes (8): ALCAM CD14 CD44 HLA-A ITGB1 NT5E PECAM1 THY1
